Gene lists read by software from the paper's tables and supplementary files (Rummagene). Names were converted to human gene symbols, whatever the organism studied; row order is not kept.

Genes (7): PTX3, COL1A2, MYC, FN1, GAPDH, CDK1, IGFBP2
Column: v1.xml-Table_2-Gene_name

Paper: PMC13591929
